Paper: PMC4016514
Source: Rummagene, which extracts columns of genes from supplementary tables. Genes are given as human symbols even where the study used another organism, and not in the table's order.

Column: 1750-1172-8-170.nxml--Molecule
Caption: by such a deficiency, PNH, recently published by the International Clinical Cytometry Society (ICCS) [**1**]  Cell types and molecules evaluated by flow cytometry in this studyCD55YesCD14eBioscienceNoGPICD48CD16BD PharmingenCD54FLAER
Genes (6): CD14, CD48, CD55, GPI, ICAM1, YES1
